Paper: PMC4229095
Gene lists read by software from the paper's tables and supplementary files (Rummagene). Names were converted to human gene symbols, whatever the organism studied; row order is not kept.

Column: pone.0109973.s005.doc-0-GENE
Caption: GWAS and iCOGS analysis are shown. (Results for all 42 SNPs are presented in **Table S3**)  Frequencies and effect sizes of the 42 SNPs in the main analysis; combined GWAS and iCOGS. (DOC)  Click here for additional data file
Genes (40): DYRK1A, DROSHA, AMFR, MUSTN1, MAPK8, CNOT4, MIER3, CNOT6L, SOWAHA, KCTD11, DCBLD2, FLI1, ENTREP2, CASP8, SYT9, FRMD4A, TCF12, CC2D1B, PER2, ZIC5, ATXN7, WDFY4, MET, MYCL, SYNPO2, KDM4C, CBX6, ST8SIA3, PPIL3, PCMT1, RIMS3, DCN, CCDC93, SMAD5, ADO, CDCA7L, PMP22, SERPINI2, HDDC3, SND1

Column: pone.0109973.s006.doc-0-Gene
Caption: years at diagnosis, for risk associations in the meta-analysis of combined GWAS and iCOGS (**Tables S4**)  Results for SNPs in the GWAS and iCOGS separately and combined GWAS+iCOGS analysis for ER negative subgroup. (DOC)  Click here for additional data file
Genes (15): MYCL, SND1, DCBLD2, TCF12, KCTD11, CASP8, HDDC3, PER2, SYNPO2, DCN, WDFY4, CC2D1B, DROSHA, MUSTN1, SYT9

Column: pone.0109973.s007.doc-0-Gene
Caption: diagnosis, for risk associations in the meta-analysis of combined GWAS and iCOGS (Tables S4, **S5**)  Results for SNPs in the GWAS and iCOGS separately and combined GWAS+iCOGS analysis for ER positive subgroup. (DOC)  Click here for additional data file
Genes (19): KDM4C, MUSTN1, CASP8, DCN, HDDC3, SERPINI2, KCTD11, DROSHA, CCDC93, CNOT4, WDFY4, SYNPO2, MYCL, MIER3, SYT9, DCBLD2, SND1, PER2, CC2D1B
